Source: Rummagene, which extracts columns of genes from supplementary tables. Genes are given as human symbols even where the study used another organism, and not in the table's order.

Genes (10): CCL2 CD47 CREB5 CSF1 FOXM1 GAPDH PCNA PLK1 RELA RELB
Column: sciadv.ado2849_sm.pdf-0-Sequences_for_quantitative_PCR_primers

Paper: PMC11305376
